Paper: PMC6058699
Source: Rummagene, which extracts columns of genes from supplementary tables. Genes are given as human symbols even where the study used another organism, and not in the table's order.

Column: idrd-25-1413447.nxml--Formula
Caption: PI <1, and negative zeta (high stable). Two polymers were used, HPMC and Cabopol (**Table 1**)  The composition of GSpNG formulaeG1G2G3G4G5G6G7G8
Genes (6): MSH5 BAG6 CLIC1 C6orf47 PRB3 GPANK1
